Paper: PMC12333942
Source: Rummagene, which extracts columns of genes from supplementary tables. Genes are given as human symbols even where the study used another organism, and not in the table's order.

Column: jciinsight-10-191595-s044.pdf-1-Unnamed_20
Genes (12): CD274, CD4, CDH1, CR2, FOXP3, GZMB, MRC1, PDPN, PECAM1, PTPRC, S100A9, TOX
